Paper: PMC7728995
Source: Rummagene, which extracts columns of genes from supplementary tables. Genes are given as human symbols even where the study used another organism, and not in the table's order.

Column: fonc-10-567289.nxml--March_1
Caption: UK ( Table 2 ) and Foundation One CDx [Foundation Medicine (Cambridge, MA)] ( **Table 3**)  Foundation One CDxARFRP1BCL2BTG2CCNE1CDKN1ACSF3RDNMT3AERGFGF12FLCNGNASIGF1RKDM5CMAFMEN1NF2NTK2PTCH1RAD54LSMARCB1TP53EWSR1NTRK2TMPRSS2
Genes (6): ABL1 CTNNB1 NRAS JAK3 SMO FLT3

Column: fonc-10-567289.nxml--Unnamed_1
Genes (21): BCL2 TSC2 CDKN2A FGF19 ASXL1 FGFR1 ACVR1B SNCAIP IKZF1 PTPN11 FLT3 NFKBIA EED BCL2L2 P2RY8 MET GSK3B ESR1 RARA CTNNA1 KDR

Column: fonc-10-567289.nxml--Unnamed_2
Genes (24): MAP2K4 KEAP1 INPP4B H3-3A NKX2-1 FGFR2 FGF23 SOCS1 CDKN2B RB1 PALB2 CD70 MITF BCR PTPRO FOXL2 RAF1 ATM BCL6 EGFR AKT1 TYRO3 CTNNB1 EZH2

Column: fonc-10-567289.nxml--Unnamed_3
Genes (25): CD79A AKT2 QKI SYK FUBP1 MAP3K1 IRF2 ATR BRAF TENT5C CUL3 KEL NOTCH1 RARA MKNK1 BCOR PRKN FGF3 HDAC1 RBM10 FGFR3 CDKN2C U2AF1 CALR EP300

Column: fonc-10-567289.nxml--Unnamed_4
Genes (24): TBX3 FGF4 ATRX PARP1 VEGFA NOTCH2 CUL4A IRF4 HGF AKT3 EPHA3 KIT MAP3K13 BRCA1 RAC1 REL CEBPA GABRA6 FANCA CD79B BCORL1 CARD11 MLH1 RET

Column: fonc-10-567289.nxml--Unnamed_5
Genes (24): BRAF CHEK1 TEK FGF6 PARP2 CXCR4 EPHB1 BRCA2 KLHL6 ALK NOTCH3 GATA3 CDC73 HNF1A RAD21 MPL AURKA ROS1 FANCC MAPK1 RET VHL CASP8 IRS2

Column: fonc-10-567289.nxml--Unnamed_6
Genes (24): MSH2 NSD2 FGFR1 SF3B1 PARP3 MCL1 CYP17A1 FANCG RSPO2 AURKB CBFB RAD51 JAK1 TET2 CDH1 HRAS ALOX12B CD74 CHEK2 EPHB4 BRCA1 GATA4 NPM1 MRE11

Column: fonc-10-567289.nxml--Unnamed_7
Genes (23): MDM2 TGFBR2 RAD51B ERBB2 HSD3B1 AXIN1 BRCA2 SGK1 SDC4 CIC MSH2 JAK2 WT1 MYB CBL GATA6 FANCL PAX5 DAXX EGFR FGFR2 CDK12 NRAS

Column: fonc-10-567289.nxml--Unnamed_8
Genes (24): MDM4 MYC AXL CCND1 JAK3 APC MSH3 GNA11 RAD51C SMAD2 ERBB3 XPO1 KRAS CREBBP DDR1 TIPARP CDK4 BRD4 ETV4 SLC34A2 PBRM1 ID3 FAS FGFR3

Column: fonc-10-567289.nxml--March_2
Genes (32): CREBBP KLC1 MPRIP DCPH1 FLT3 NF2 RICTOR HERPUD1 MYD88 PAX5 SMARCB1 STAT3 SEC31A CASP7 MAP2K2 USP10 BRD3 PRKACB NTM BAIAP2L1 GNAI1 PIK3CB TRIM27 A2M AGTRAP EBF1 RAC1 JAK3 CIC ZKSCAN1 CDK12 TFG

Column: fonc-10-567289.nxml--Unnamed_9
Genes (23): DDR2 FGF4 CCND2 NBN AR IDH1 JUN SMAD4 ERBB4 CRKL MED12 BRIP1 PRKAR1A LTK GNA13 NT5C2 TNFAIP3 RAD51D ETV5 CDK6 NOTCH2 FBXW7 BAP1

Column: fonc-10-567289.nxml--Unnamed_10
Genes (23): DIS3 CSF1R ERCC4 BARD1 TERT PRKCI CCND3 KDM5A CDK8 LYN TNFRSF14 ARAF SMARCA4 NF1 BTG1 MEF2B IDH2 RAD52 GNAQ NTRK1 ETV6 FGF10 FH

Column: fonc-10-567289.nxml--Unnamed_11
Genes (23): TMPRSS2 MEN1 NTRK2 FGF12 RAD54L SMARCB1 KDM5C BCL2 CDKN1A BTG2 GNAS FLCN CCNE1 ERG IGF1R CSF3R TP53 ARFRP1 MAF DNMT3A EWSR1 NF2 PTCH1

Column: fonc-10-567289.nxml--Unnamed_12
Genes (32): MYC ZC3HAV1 NCOR2 BRAF SRC SLX4 TERF2 SDC4 PDZRN3 DYM FGR CAPRIN1 NRAS CPSF6 CD44 TENT4A QKI AXL CHEK1 FANCA GTF3C2 GIT2 TRAF1 IRF2BP2 SHTN1 PPP2R1A ARHGEF2 RELA AGBL4 U2AF1 MAD1L1 ERG

Column: fonc-10-567289.nxml--Unnamed_13
Genes (31): RABEP1 CD74 RET CHEK2 FANCD2 ERLIN2 ARID1A GLIS3 MYCL NRG1 ZCCHC8 PAPSS1 CREB3L2 ENTR1 CAPZA2 UBE2L3 DYNC1I2 MKRN1 SRGAP3 MAGOH JAK1 H3-3A TERT SMAD4 NDE1 KIF5B TRAK1 AGGF1 PPP4R3B BRCA1 B4GALT1

Column: fonc-10-567289.nxml--Unnamed_14
Genes (33): SSBP2 UBN2 JAK2 TRIM24 GNA11 MAP2K1 PRKACA ZEB2 KIT SMARCA4 HACL1 ARMC10 PRKN TPM1 MYCN CREB5 FKBP15 DYNC2H1 NF1 BRCA2 SEC16A CHTOP AGK FANCI ERP44 NSD1 RABGAP1L BAG4 CARS1 PIK3CA CDC27 RHOA MLH1

Column: fonc-10-567289.nxml--March_7
Genes (23): DOT1L ABL1 ERRFI1 CD22 KDM6A RAF1 TSC1 BTK ALK PTEN IKBKE NFE2L2 GRM3 FLT1 NTRK3 NUTM1 CTCF SMO FGF14 EZR BCL2L1 CDKN1B ARID1A
